Paper: PMC11336613
Source: Rummagene, which extracts columns of genes from supplementary tables. Genes are given as human symbols even where the study used another organism, and not in the table's order.

Column: mmc1.docx-0-MEblue_DEGs
Genes (19): ATP13A4 BMP3 C4A CD1C CD1E CPA3 CTSE CX3CR1 FCGBP LRRK2 MACC1 MS4A2 MUC21 PIGR RHEX SLC34A2 SLC60A1 STK32A XKRX

Column: mmc1.docx-0-MEblue_DEGs_1
Genes (18): ADGRF1 ALOX15B APOH C8B CD1A CD207 CXCL14 DMBT1 ENPP3 FCER1A HHIP IL37 LRRN4 MYBPHL NYAP2 SLC1A7 SORCS2 SULT1C2

Column: mmc1.docx-0-MEturquoise_DEGs
Genes (15): ADGRD1 ADGRF5 C1QTNF7 COL4A3 COL4A4 ENTPD3 HNF1B HOPX INMT LMO3 NDNF SCN7A TMPRSS2 VIPR1 VSIG2

Column: mmc1.docx-0-MEturquoise_DEGs_1
Genes (16): AQP3 B3GALT2 C4BPA C7 CACNA2D2 COL6A5 COL6A6 ENTREP1 GGTLC1 HLF NAPSA OMD PRDM16 SCUBE2 SLC26A9 TMEM130

Column: mmc1.docx-0-MEturquoise_DEGs_2
Genes (16): ABCA3 ADH1B CHIA CYP4B1 FOLR1 GFRA1 LHFPL3 MAMDC2 PLA2G1B PLCXD3 SCGB3A2 SCNN1B SCTR SFTPA1 SFTPA2 SUSD2

Column: mmc1.docx-0-MEturquoise_DEGs_3
Genes (15): AQP4 CLDN18 GJB1 GKN2 HABP2 IRX2 MS4A15 PEBP4 PPP1R1B RSPO2 SFTPC SFTPD VEGFD WIF1 ZNF385B
